Gene lists read by software from the paper's tables and supplementary files (Rummagene). Names were converted to human gene symbols, whatever the organism studied; row order is not kept.

Genes (6): NRAS KRAS ERBB2 PIK3CA EGFR BRAF
Column: oncotarget-11-550.nxml--Unnamed_6
Caption: The observed distribution of single mutations is reported in **Table 2**  Mutations, codons, exons and amino acid alterations identified in the study populationKRASEGFRBRAFHER2PIK3CANRASConcomitant mutations

Paper: PMC7007296
